Paper: PMC8488398
Gene lists read by software from the paper's tables and supplementary files (Rummagene). Names were converted to human gene symbols, whatever the organism studied; row order is not kept.

Column: fendo-12-666393.nxml--SOCS_members
Caption: loci. The results revealed numerous m6A modification loci on mRNA of SOCS family members. **Table 3**  m6A modification loci in the mRNA of SOCS family members (main part)SOCS1SOCS2SOCS3SOCS4SOCS5SOCS6SOCS7CISH
Genes (8): SOCS1, SOCS6, SOCS4, SOCS3, SOCS2, SOCS5, CISH, SOCS7
